Paper: PMC12890726
Source: Rummagene, which extracts columns of genes from supplementary tables. Genes are given as human symbols even where the study used another organism, and not in the table's order.

Column: DOM-28-1741-s001.xlsx-Genetic-instrument_info-Unnamed_1
Genes (42): ADCY5 ANKRD10 ANKRD55 ANKS1A ATF7IP CEP68 CPEB4 CSF1 DMRTA2 DNM3 DOK7 EBF1 EYA1 EYA2 FAM13A INSR IRS1 ITPR2 KLF14 KLHL18 L3MBTL3 LIPG LPL MACF1 MACROD1 MAP2K7 MCC MEOX2 MSL2 MYO1F NRBF2 PDGFC PEPD PIK3R1 PLA2G6 PPP1R3B RSPO3 STIMATE-MUSTN1 TNFAIP8 TRIB1 USP37 ZMYND15

Column: DOM-28-1741-s001.xlsx-Genetic-instrument_info-Unnamed_7
Genes (12): ABCC8 ABO ADCY5 CAMK2B CLEC14A COBLL1 GCKR GIPR MRPL33 SLC2A4 TCF7L2 VPS13C

Column: DOM-28-1741-s001.xlsx-Genetic-instrument_info-Unnamed_13
Genes (33): ABO ADCY5 ARL15 BCL2 COBLL1 EYA2 FAM13A GCKR GRB10 GYS2 HDAC7 HHIP HMGA2 IGF1 ITIH3 KLF14 LYPLAL1 MACROD1 NKX2-6 PDGFC PEPD PPARG PTEN QKI RPS10-NUDT3 RSPO3 SMIM29 STAB1 SYN2 TCF7L2 TET2 TRAIP VEGFA

Column: DOM-28-1741-s001.xlsx-Genetic-instrument_info-Unnamed_19
Genes (51): ABCB10 ABCB11 ADCY9 ARAP1 ATG13 ATRAID BABAM2 CARD9 CDC14A CDKAL1 CELF1 CERS6 CSK CSTPP1 DGKB DPYSL5 ELP1 EPB41L4B FAT3 FBRSL1 G6PC2 GAD2 GCKR GLIS3 GLP1R IGF2BP2 KDM2B MADD MBNL1 MIP MTMR3 MTNR1B NOSTRIN NUP160 OR4S1 PAM PDE6C PROX1 PTPRJ R3HDM2 RGS17 RORA SLC2A2 SLC30A8 STYXL1 TCF7L2 TH THADA WARS1 ZBTB38 ZHX3
